Paper: PMC9558826
Source: Rummagene, which extracts columns of genes from supplementary tables. Genes are given as human symbols even where the study used another organism, and not in the table's order.

Column: fcvm-09-991613.nxml--Gene_symbol
Caption: 20 genes from the 259 ferroptosis-related genes (three upregulated genes and 17 downregulated genes) (**Table 3**)  The 20 differentially expressed ferroptosis-related genes identified in AAA samples compared with healthy samplesIL-6NFS1SLC2A3CHMP5ASNSLPCAT3SLC2A1MAP3K5PRDX1LPIN1ACO1NOX4DDIT4AKR1C3SCDMTDHPEBP1NNMTHSPB1TXNIP
Genes (20): ACO1 AKR1C3 ASNS CHMP5 DDIT4 HSPB1 IL6 LPCAT3 LPIN1 MAP3K5 MTDH NFS1 NNMT NOX4 PEBP1 PRDX1 SCD SLC2A1 SLC2A3 TXNIP
